Paper: PMC13562599 (part 1 of 3)
Source: Rummagene, which extracts columns of genes from supplementary tables. Genes are given as human symbols even where the study used another organism, and not in the table's order.

Column: 44321_2026_496_MOESM4_ESM.xlsx-Dataset_EV2-Dataset_EV2_miR-342-3p_Ago_HITS-CLIP_peak_RNA-seq_and_EISA_data
Genes (2161): COPS8, GTF2H3, ARPC3, ASXL1, MMUT, STX16, NR2F2, TMEM185B, STK17A, LETMD1, KPNA1, GRB2, CLPX, CAMK1D, POLR2A, CENPA, CKLF, GPAT3, AGO1, FLNB, LMNA, CPPED1, MLEC, TSPAN17, XPR1, TFPI, CMIP, CD2AP, DNASE1, FBXO31, DNAJC5, ARL5B, USP33, HELZ2, SRPK2, CDS2, HNRNPH1, TBCD, KHK, BEX3, CAPZA1, RPL5, CYTH3, SLC5A6, NKTR, VIRMA, SGPL1, PPA1, PPP2CB, VAMP2, IVD, TANC1, NBR1, PLEKHO2, INO80D, TUBB3, ACADVL, DNMT1, EP400, LARP4, NUP98, CLASP1, PHLDA1, C8orf58, MDM4, BTBD10, SYNE1, MFSD1, FKRP, GXYLT1, TRIM41, DNAJB5, RMND5A, NOAZFP, TXLNA, PIK3R1, SNX3, ENOX2, PTPRM, GRAMD2B, DDX42, NQO2, MMP14, TGFBR2, PDLIM2, UBR4, PRKACA, CDK16, PUM1, EEF1A1, SLC39A3, CSTF1, GNPTAB, TRIP12, SUPT4H1, FRYL, ADAMTS6, WWC3, NDRG1, SDCBP, CAND1, IPMK, PRKD3, KLHL27, UBASH3B, CMTM4, RAD51B, TACC1, CDK12, MSN, IARS1, BAZ1B, MTOR, STRAP, PNPLA6, CHD8, SMC2, CPNE3, SACS, OBSL1, LDLR, ATP2A2, CSNK2B, ABL1, ENTPD4, KIFC1, PA2G4, PTP4A2, NRP2, RPS23, PDCD6IP, STARD13, PSMB3, PAFAH1B2, TIFA, NUP93, LAMP2, NUP155, NIBAN1, LDB3, RPS6KB1, CPNE1, EMC1, NOSIP, BAG5, UBR2, GOLGA3, POLR2G, DDRGK1, GLMP, AHCYL2, LOX, PYCR2, MFAP3, FBXW11, FUS, SFN, ZFTA, ELOF1, YIPF4, ZNF778, DDB1, FBN1, TP53, DCTN2, PRDX4, VAC14, COL13A1, AIFM2, ZNF529, MTA2, ABCF2, RHOC, E2F1, RBBP6, PHF20, AASS, SRA1, MCM5, ADRB2, MDM2, TNPO2, TICAM2, POMP, ADAMTS3, ENO2, KMT2D, USP13, TAF8, SPTAN1, KCNJ10, MMAB, TOP2B, MRPL14, ATP6AP1, DOCK9, PPP1R3F, APMAP, MAF, TMEM69, METTL3, SH3D19, MTHFD1, TARS1, SLC25A37, EEF1D, CRIPT, AMOT, ACAP2, B4GALT5, NUP50, PITPNM2, ATXN7L3, STAT6, AKAP11, SLC27A5, IDH3B, PSAT1, ZNF185, ARPC4, ANTXR2, PDLIM5, MAPK14, VDAC2, EDRF1, PARP14, MARVELD2, NPEPPS, TRIM56, KDM3B, DHX32, EPRS1, PSME2, LRPAP1, GOSR1, ADIPOR2, SMS, CSE1L, YIPF3, TMED10, MRPL39, ITGAV, LTBP4, KIF23, NDUFA11, FBXO30, DCUN1D1, RUNDC3B, ADCK5, ATP6V0D1, ATG2B, PRICKLE1, GTF2A1, AAR2, EPAS1, USO1, FASLG, NNT, FARSA, NCOA7, PABPC1, TPST2, TUBA1A, HDAC4, HID1, C1orf122, BZW1, SQOR, RTL10, NONO, SPTBN1, NECAB1, CHAMP1, CPS1, RRN3, SLC35E1, LIG1, ABRAXAS2, PDP1, HIF1A, FLNC, SDF2, FBXW7, ABCA2, GFRA1, AAK1, SMAD3, RPN2, PNP, LIMD1, ZDHHC17, DHCR24, DPP9, TSPO, MATCAP1, AP5B1, ZYX, ITPR1, SEL1L3, TDP1, DCBLD1, OXTR, NAMPT, MARK2, MPEG1, TVP23B, UGDH, ZBTB11, CSPG4, ANLN, PLXNA3, FGFR3, QNG1, ZDBF2, SRP14, SFSWAP, EPHA2, LOXL2, PIK3R4, PXDC1, CDK5RAP3, LRCH3, JADE2, FAM117B, SACK1G, STING1, FAM241A, BCL6, NACC1, CPLANE1, XPC, DEF8, GNA12, NBPF8, SSRP1, TTBK2, PLEKHB2, PKM, ASCC3, ERP29, MDC1, PDGFC, NCOA5, EIF3D, DOCK5, ZNF251, PLXNA1, NSF, MLLT6, ENC1, KIAA0319, YEATS2, AGA, ATP9A, MSL1, RAPGEF1, GOLM1, CTCF, DUSP11, PRKCD, ATP1A1, UGP2, ACVR1B, CD93, RIMOC1, GGA3, DNAJC27, UACA, SREBF2, KMT2E, SKIC3, OBI1, WDR90, LAMC2, KCTD5, ILF2, TMEM175, LSM3, ZMYM2, FOSB, EAF1, ADAM8, HEATR5B, CYBA, SIK1, GSN, NAV3, PDE4D, NECTIN2, SLC35A1, KIF5B, ANO10, DYNC1H1, GDE1, RRM2, ANKRD52, CCDC51, MUC15, ZNF146, NAV1, ROMO1, HK2, OGFR, DCBLD2, BAIAP2, BDH1, TMEM167A, DHX38, AP1M1, AKAP9, TM9SF4, PARN, ALCAM, SGSM2, ZNF221, STEAP2, NCKIPSD, RGS12, SEMA3A, EML4, TWSG1, C1orf116, GLI2, APBB1IP, PHB2, LCOR, BIRC2, TRIM23, AMPD2, CCT5, OCIAD2, MRPL33, PNRC2, EIF4EBP2, HSDL1, SLC41A3, YLPM1, PSMB2, PRKDC, PYGO2, COL6A1, ZCCHC24, COPB1, FBXL20, WDFY3, NDUFS1, GALE, CASP2, RPL27A, RLF, ELMOD3, APEH, ATF6, SHANK1, RALA, B4GALT1, NOTCH1, KIAA1217, KIF11, THSD4, GLYR1, PHB1, LGALS1, SCAF11, CDC42BPA, SF3B3, DDX27, TGFA, RAB5IF, CAAP1, ZDHHC22, BIRC6, H2AC12, CAPZB, ITPR3, RNF187, PSMD11, HTR7, ZNF317, TSPAN4, STAT5B, SLC66A2, MYBBP1A, DUSP10, RPTOR, ITGA1, CPEB2, FBXO17, PSMA4, SMC1A, KDELR1, PGM1, RPA1, CRYZ, PDZD2, PRPF6, DCTN1, HNRNPAB, IDS, ZNF227, CLCN7, KHSRP, NAT10, AFG1L, RDH10, STX6, NOS1, KPNA4, TP53BP1, CCNT1, CENPF, NT5E, PAM, GTF2F1, MRFAP1, FTSJ1, NIBAN2, AMOTL1, USP19, REEP3, KATNAL1, RIPOR1, RNF38, LRRC57, HGS, PHF5A, NARS1, MED15, LY6K, MTFP1, SHISA5, GSK3B, GALC, TTC13, OGDH, AP2M1, NELFB, CCDC80, GRAMD1A, S100G, CCN1, PPP1R10, AFF1, AK4, LSM14B, ZBTB48, KAT7, EXOSC4, OPN3, ELL, FZD1, STT3B, DNAJB11, DOCK4, SMAD5, COMMD2, PLBD2, DPH6, TMEM185A, SBDS, ZBTB42, PCIF1, SRF, TNRC6B, SNRPG, CTDSPL, RNF144B, NAA15, CD99L2, NTM, TSFM, ITGA2, PLAU, SNRPA, NGRN, IFIH1, ALDOC, OXSR1, UCKL1, ACO1, MYO1C, FHIP1B, DCP2, TNS3, ABHD17C, MADD, MSANTD4, CFL1, CLCN2, AGO2, NUP85, HIF1AN, PFAS, PLEC, HEXB, COX6B1, SUCLG2, XRCC5, IL7R, PEX19, PPP1R15A, PET117, UNK, PARVA, RAB10, ANO8, FKBP1A, SP1, RAPGEF2, WDR4, PLEKHG2, PSEN2, NFATC3, ZFYVE16, ATOSB, TMEM132A, ABI2, MID1IP1, RBM42, LSG1, PAGR1, TENT5C, PTPN23, DPYSL2, PIEZO1, NDUFA2, TRIM28, DNAJB2, TSG101, IFFO2, SIGLEC15, PIK3CD, VRK3, GBP4, PCMTD2, SCRIB, ZDHHC9, EPHA4, TFRC, THAP11, RASSF1, ARID4B, POLD1, DUSP6, BRD4, GPI, LASP1, RBM5, DDX21, BTF3, GANAB, SPINT2, AKIRIN1, GOPC, JAG1, TBC1D4, HNRNPM, G3BP1, FBXO21, SLC39A7, CHST15, SLC16A3, EXTL3, AFF2, TENT5A, CSNK1G2, FUT4, FST, TOE1, ARNT, LAMB1, CKAP2, PDS5A, PLEKHM2, CFAP73, MVP, RIOX1, SRSF2, CRKL, ZC3H12C, KIF3A, RTEL1, PKN1, SLC39A9, AMPD3, EFL1, DUSP22, DCAF12, F3, UQCC1, SERPINB6, LAMB2, WDTC1, PSKH1, TENM3, ABCF1, ENPP1, C12orf76, HIPK2, PIGO, WDFY1, AKAP13, CBX6, SEMA4C, B3GALNT2, AP4B1, FAF2, SYNJ2, PLXNB3, FAT1, CLIC1, ITGA3, NFE2L1, URI1, FZD4, PAIP2, PTP4A1, PPP1R26, C5orf24, KCNK10, TOLLIP, DERL2, PGK1, SP140, PMPCB, SRRT, SLC41A2, MTR, PRKCB, HPS4, UBTF, NIN, MDN1, AP2A1, PIK3CA, VPS37C, MBOAT2, PRX, CCT4, MIMS2, HERC1, ZNF638, AMER1, PYGL, LMNB2, LPP, TRAM1, DNAH5, ABCB7, PTGES, KLHL24, ATM, LAPTM4B, SEMA3C, CARD10, DCP1A, VEGFA, ITGB1, DIAPH1, GFOD2, NCOA4, RCOR1, HS6ST3, G3BP2, FOSL2, DENND5B, MRPL44, UBA1, GGA2, CASP6, DDA1, PPIG, LBR, RBM12, SLC20A1, TLNRD1, SEC24C, REST, UBE2G2, SPIN1, KLF16, ZNF189, NDUFV1, CLCN3, PMM2, PDXK, CAPRIN1, KMT2A, GID8, ALDH9A1, H1-0, CORO1C, SLC33A2, RTCA, MUS81, GPRIN1, MIEF1, FOXO4, GNS, LSR, TFPI2, ZNF805, CORO1B, IFNAR1, B3GNT7, TTYH3, ZNF22, UQCRC2, TBCE, FZD6, ZNF714, MAN2B2, LMAN1, DIDO1, KANK2, NSD2, SHB, WDR45B, COIL, RNF145, MED13, TXNRD1, PLEKHG4, ANKRD1, PAK2, CD44, RNF31, PITPNM3, RGS20, LFNG, AOX1, NCOR1, RND3, PRRC2B, SART3, NTN4, BTRC, KIAA2013, PTPRG, SYNJ2BP, ARID1A, CDC42, RPL21, TMX1, PSMC1, ZBTB33, RNF41, ZMAT2, TM9SF3, DCAKD, KANSL3, NLRP11, LRFN3, GCN1, SF3B1, BAG6, NAA25, FAM180B, ANXA7, HNRNPC, ACTN1, RBBP7, FEM1A, TPM4, PRICKLE2, UPF1, CNOT11, PUM2, DNAJC9, CLTC, XPO7, PRP4K, ESRRA, RAPGEFL1, ZZZ3, XRCC1, MANF, KPNB1, INKA2, FANCL, FBL, TMEM201, DCAF1, EIF2AK1, RANGAP1, DHRS1, SNTB2, KIF3B, ABL2, BLTP2, ANGPTL4, LPXN, DHX9, MIB1, ZIC2, TBC1D22A, PEX2, FHIP2B, MOB3C, FUT8, POLDIP3, CASC3, NOB1, MAP3K9, SCYL2, NEK7, ACO2, ZNF414, SATB2, IER2, STK10, C2, MICU1, SMARCD1, SRSF4, SRCAP, PLIN2, SYDE1, NUP188, FN1, TBC1D22B, ZNF460, APP, F11R, MORC2, CSNK2A1, LAMP1, MEAK7, API5, MAP1S, IGDCC4, PTGES2, SMYD4, FRMD8, MOSPD2, UBE2H, SRRM4, TUBGCP6, SOX13, SLC5A3, CDCA7L, VCP, LACTB, KCTD10, ACTR1A, FBXL18, TKT, POLR1D, EIF3L, TSLIG3A, ADCY6, COX17, ANKRD33B, NFIC, SDHAF1, FOXRED1, PTPN22, RRM1, SGMS2, RPL29, TNPO1, MAP2K3, RUNX1T1, FAT3, ASNSD1, ZFYVE1, LPCAT1, ZNRF1, ARHGEF9, PTMA, PLEKHO1, VLDLR, TAF11, ZDHHC21, H3C12, KDM2A, WDR26, EIF4G2, GADD45GIP1, TOB2, WDR18, NME1, ADORA2B, COPG1, COPB2, PSMB7, LASP1NB, ESAM, CUTC, MBNL1, TBC1D15, LRPPRC, HELLS, PNN, YWHAH, KIF4A, UBXN4, EIF2AK4, ILF3, FITM2, TAPT1, DGKD, PSME4, UNC119B, MAPKBP1, MAN2A1, BNIP3L, EFTUD2, SMPD3, OSER1, SLC35B2, TM9SF1, FOXF2, CHRDL1, LONP1, ITGA6, MNAT1, DGCR2, NDUFB5, ANP32E, TNKS2, MRFAP1L1, SUN1, TNS1, EDIL3, POLR1B, PCSK9, ESYT2, FHOD1, SPAG5, HERC2, SPAG7, ATF6B, UTP3, SLC38A1, C6orf62, CA12, SPNS2, PXDN, CDH4, F2RL1, TOM1L2, KDM4A, RUFY3, SLC38A2, ACTR2, CARS1, SAMD4A, DDOST, RAB7A, IFIT3, RPS6KA3, SLC25A28, DDX10, JUN, DOK6, TMEM65, WDR3, CMTM7, NMT1, NFYB, MAGEF1, IER3, ATP2C1, JAK2, ANXA3, GMPPB, RHOBTB3, C6orf89, MTCH1, TRAF3, USP36, CDK17, BOP1, RBMS1, DOLK, FOXK1, SUFU, SEC62, BMF, MYO6, UNKL, FOXN3, EIF4G1, TM2D3, SH3GL1, LRP5, CLSTN1, TSPAN3, DNAJB14, CRELD1, HNRNPU, OS9, PHF3, AXL, PIGG, HIC2, SYT1, GRN, SLC25A15, AAMP, SP110, ATP5PB, DLGAP4, NR3C1, C8orf33, RAB27A, PLXNA2, TMCO1, RCN2, SLF2, UBE2Z, ALAS1, ESPL1, NENF, SPRED2, CYB5R1, ETFA, FAM13A, BCR, EGFR, TRRAP, AARS2, CHMP4B, ZNF764, CUL7, CLIP4, RUNX1, ZNF770, RAD51AP1, COL4A1, ZNHIT6, ADAM17, BCL7A, DUT, POMT2, SLC75A1, MPHOSPH8, RASAL2, LIG3, FXR1, MTPAP, PRPSAP2, PPP3R1, TOP3B, ARL4C, RBM15, PTPN1, DTYMK, ZBTB46, PRKX, CYP4F11, AP1B1, SBF2, GRIPAP1, TMEM33, ACSL1, PTPN3, TCEA1, LTA4H, CENPN, EHMT2, KIZ, SRPX2, CAD, POLR3A, MACF1, CUX1, NOTCH2NLA, ARMC1, SMARCAD1, CTDSP1, MLXIP, GULP1, UBE2L3, ERC1, L3MBTL2, APPBP2, KIF1C, ZBTB47, RTCB, PHKA2, RNF34, LIMS2, ANKRD27, TRAPPC3, ITGB4, TUBB4B, INSR, AGAP1, MELTF, CRY2, VPS29, KCMF1, CDKN1B, EGLN1, TRUB1, EIF5B, RAE1, ZMYM6, HMGB3, BCKDK, GLUL, SMG8, GLRA2, GCNT2, DDX24, FBXO9, CD68, TTPAL, UBE2G1, STXBP2, KLHL29, IL6ST, PAG1, ACOT9, FOXJ3, KIAA0232, CDK5RAP1, USP37, RDX, ANKRD17, MIDEAS, SIRT7, FYCO1, AP2B1, ROCK1, MKNK1, FRAS1, SIVA1, SRM, CSDE1, AKAP10, LARS1, SERTAD3, RBBP4, DMXL1, AHNAK2, MED1, C2CD5, MPRIP, TRAPPC5, EIF3M, AURKB, PSMD2, ACAA1, CENPQ, TBC1D9, BACH1, ZCCHC8, PHTF2, ICAM1, REV1, GRIA2, PFKL, XPO1, PHF13, ELMOD2, NDUFS2, ZNF114, PRKCSH, ERO1A, SMCO4, NUCKS1, CD46, RPS6KA1, BACH2, FAM76B, TMEM134, USP5, GNL2, CTNND1, KIAA1549L, RESF1, SKIC2, ACLY, ARIH1, LUC7L3, AFDN, ACSL4, ORC1, ATP6V1G1, CSNK1D, EED, ALG2, QSOX2, ATXN10, MOBP, DDX54, METTL16, NRF1, MCTS1, NOL3, ITGB5, ARSB, PEPD, TIMM10, NPHP4, MKRN1, ZNF627, RUFY2, SESN2, UTRN, SP6, ATP5MJ, TPBG, TMED1, CHEK1, ANKRD11, DDTL, WDHD1, PLEKHA2, KLC1, ZDHHC6, CREB3L1, ADAM9, DTL, FBRSL1, ZNF274, METTL13, PXN, GPAT4, MUL1, NSD1, MTX2, LMNB1, TP53BP2, ZFAND1, APAF1, ABHD15, SRRD, SOD1, SDC2, CEP135, BORCS5, RAB11FIP5, DAAM1, TPRG1L, APEX2, GOT2, CD58, PRMT2IP, ADAT2, SLC39A10, TPR, TRAPPC6B, FANCM, NEDD4L, KIFBP, IFT140, PCNT, EDC4, ABCF3, TMEM63B, ZC3H3, AAGAB, GBF1, NUDC, HARS1, LSM14A, CNNM3, DAPK3, ADRB3, CRIM1, CYP51A1, CMAS, CD63, ZNF212, TLE3, DHX15, NUP210, NFX1, ASCC1, RRBP1, GGA1, AP1S1, PAF1, DNAJB12, AHCTF1, MAPKAP1, GID4, WIPI1, ARHGAP23, AFAP1, GRHPR, EHD1, HSPA5, SLC1A5, NR2F1, MAP1B, MICU2, CDC6, NFXL1, KIAA0753, ZFP28, DNAJC11, CSNK1E, MVB12A, PRAG1, UQCRC1, PDCD11, CD40LG, KLF13, SPATA6, PIM3, EFNA5, POLR3B, SLC35F2, MYL6, ATP5MG, KLF12, GRK3, TRIM32, PAFAH1B1, ZNF106, DARS1, WDR81, UQCRFS1, SPSB1, BPTF, FIGN, ETV4, MAPKAPK2, GALNT1, TMEM242, ULK1, NRP1, CTC1, KDM3A, PTK2, GGT5, CSNK1G1, CUL3, MYO1F, CLN8, YTHDC1, ENSA, TMEM87B, MEF2D, ATP5F1D, MAN2C1, PKD2, ZBTB38, XRCC4, PITPNB, SECISBP2L, NCAPD3, TIMP3, HTATIP2, HNRNPL, AK2, PTCD2, PDE3A, ETV5, CSNK1A1, GEMIN4, GPR180, TEX30, AHSA1, IGFBP1, PHC2, CBX5, KARS1, TFDP1, UBE3C, PRC1, DAP, BOD1L1, QKI, USP38, ATP6V0A2, ZNF142, CLNS1A, C11orf58, BET1L, SIK2, HERC4, MED14, DDX47, NEDD4, PLOD3, SIN3B, PGBD2, TSR2, ZDHHC7, PARP4, MINPP1, TMEM130, ATP13A1, CYB561D1, BCAR3, EPHB2, NFAT5, HSBP1, BRD2, ITPRID2, PTCH1, FKBP2, TOP3A, PLEKHM1, FAM174B, THOC2, SNRNP200, NME2, MCM8, SOX9, GSTCD, TMEM79, NCOA6, KCTD9, TJP1, ZBTB17, HLCS, RPS6KB2, ADPRS, ERLIN1, M6PR, GGNBP2, CD164, SMG9, CCNE2, RAB22A, DMWD, PRDM4, PTCHD1, RPS4X, ST7L, SLC25A22, IGF1, PSEN1, HCFC1, CCDC90B, RNF213, PDLIM7, SLC2A1, KMT5B, UGGT1, ECT2, IKZF4, SERBP1, TOR1AIP2, DCK, COPA, CTSF, CHD1, AP3S2, ZNF395, LUZP1, DPY19L3, NET1, MCM4, LGALS3BP, MSANTD3, GET3, AP1G1, SAE1, RORA, SAR1B, DDR1, SRD5A3, LYN, SOD2, MEX3B, EXOSC2, CPSF6, TMEM14A, MAML1, CAB39, SHC1, OTULIN, CBFB, KRT19, EBP, NRK, NBAS, RBPJ, ARHGEF11, PICALM, RABAC1, INTS10, IGF2R, SSX1, PC, PIGK, ALKBH6, WDR7, ADAMTS1, TRIB3, AIP, PSAP, NUP43, SMIM13, TCP1, AMIGO2, CLDN16, TANGO6, ELOA, MTMR6, CLASP2, SLC7A1, VAT1, DNAL1, TRERF1, EIF6, ZNF740, HMGB2, B4GAT1, ATAD2, CUL4A, UGCG, KMT2C, POGLUT2, OTUD5, WDR54, WEE1, VASP, ADRA1B, VPS13C, ACACA, SORBS3, MYCBP2, LRP8, DENND6A, ACOX1, ZBTB18, LARP6, FSTL3, SH3BP2, FRMD4A, RFC3, CRK, METTL14, USP47, TGOLN2, ANKRD50, BHLHE40, TMUB2, KCNQ5, DNMBP, LARP1, BAHCC1, SACK1C, TASOR, NUDCD3, SETD1B, WDR1, EPM2AIP1, KIF20A, NIP7, ATXN2L, ZSWIM9, COASY, PSMD9, KNTC1, NACC2, GALNT10, TANC2, SAMD1, NDST1, PPA2, GSTO1, DPYSL5, CDCP1, PPP1R12A, APBB1, CLCN6, TPCN2, UBE2D2, LIG4, YTHDF1, RELA, HAT1, CANX, ACADM, SREBF1, TPM3, STIP1, RHOA, DENND11, ACVR2B, ARHGEF28, POLR2E, MARK3, ZNF512B, CPED1, RFX1, SPATA20, HMGCR, ZNF267, EVI2A, POLR1C, DDX49, LEMD3, ARRB1, CAPN2, LARP4B, ADGRE5, SLC12A2, HIPK1, KLF10, SRSF3, DSCC1, INTS2, RBL1, TTC17, SLC39A11, AHCYL1, TBC1D2B, RAB32, FASN, SEC13, TOR4A, DCTN5, MKRN2, BOK, NOP16, SYNPO, WDR33, SRPK1, GHITM, ETS1, GRB10, KDM5C, UBE2R2, GLP1R, TRIP10, ZMYM3, CYB5D2, PTER, BTBD3, OSTM1, SLK, JUND, RABEP2, C12orf43, BRD7, THBS1, EFNB2, METAP2, AGPAT4, LAMB3, PKD1, PRPF8, USP22, MAPRE1, TAP2, HSPBP1, USP1, NHSL3, MGAT5, PLK2, PEX5, YWHAQ, AARS1, KDM4B, NCLN, STAU1, SPAG9, TCIRG1, RPL3, CAMKK1, ALG1, CDYL2, QSOX1, TLN1, PCNX4, SLC25A3, BTBD9, OGT, AP3D1, PHF8, WDR77, CTSD, ZGPAT, TOP1, MYNN, MYOF, ZBTB40, CCM2, CIAO1, MATR3, PPM1K, PTPN14, SEC23B, ZNF507, AGRN, PTGR3, LIPG, EPG5, SEC61G, ATP11A, BTN2A1, GNAS, JADE1, LRRC42, IGFBP7, NHP2, HOOK3, MON1B, IRGQ, PPP6R1, BBS10, PRR3, EVI5L, MGME1, VSNL1, SURF6, APBB2, ADAR, C1orf226, SH3BP4, ZSWIM8, HLA-A, OPA1, JMY, ATP5PO, BAHD1, ELP3, C10orf88, LMO7, CHD4, ANKLE1, VCL, VPS13B, FRMD3, AMMECR1L, TPI1, VAX1, TNFRSF10B, CDC37, FAM53C, ASPH, PRKCA, UCK1, SEPHS1, VAPA, IP6K2, SEC14L1, NUP160, ABCE1, LYSMD3, TRAPPC1, STAT3, TMEM259, HGSNAT, SIL1, LHFPL6, IRS1, NQO1, TRIM25, SLC71A1, RETSAT, TET3, NUAK1, TNRC18, SERINC2, SKP1, ZBED5, PPP2R2D, TM9SF2, CTDSP2, CHAC1, RER1, HINT2, KIDINS220, PDCD4, FBXO7, DDX23, ETV1, RICTOR, MPI, PSMA7, EP300, TRAM2, VAPB, COPS7A, MTX3, NOL11, UBAP2L, LAMC1, OSBP, PPP1R15B, ECPAS, ADAM19, USP4, PMP22, AP1M2, SETD5, LRP10, PABPC1L2A, RAB8B, INPP5A, EXOSC3, PALM2AKAP2, NCEH1, ATF7IP, HRH1, CCDC85C, CHD3, VPS37B, EIF5, BRF1, GPD2, CFL2, GTF2A2, IQGAP1, EEF1G, RNF121, VAMP8, DAG1, TNC, HIRA, STK11, SPRED3, SDE2, CASD1, SBNO1, CCNG2, UTP4, TAB2, ATRN, SMAD2, MYH9, SERINC3, RPP38, PBRM1, DENR, UBN2, KANK1, NUP133, PPME1, NCBP2, TCN2, ANAPC5, PPP4R3A, SLFN5, SMG5, MCM6, IGF1R, AKAP12, GNE, ATP2B1, LRRC40, RDH11, SNU13, HSP90B1, SMCR8, FOXQ1, ATXN7, XPO6, ARCN1, AFF4, SLX4IP, CSF1, EEA1, AGPAT5, CAT, LTN1, HDAC7, BCL10, CREB3, MAGT1, ZMIZ2, MC2R, MAGI1, LRRC41, TXNIP, WNK1, FBXW2, DYNC2I1, ANKRD13B, IMP4, DKK1, MPDZ, DNAJA1, RD3, MORF4L1, NOTCH2, KLF6, FBXL4, ADSS2, IGSF9, MOAP1, ZNF322, TNPO3, ITPRIPL2, CKAP4, MAP3K20, CCRL2, NCOA3, PREP, COL4A2, RSL1D1, ARID4A, GSPT1, NRDC, IPO5, CTTN, ZMYM1, B3GNT2, MSMO1, MAX, C1GALT1C1, TOR1B, PLCXD2, WLS, HNRNPR, BTG3, PTPRF, TNIP3, LGMN, PLAAT3, HNRNPUL2, MYO10, UBN1, LDHB, TIMM44, RAC1, GSDME, HASPIN, SYT2, EXT1, EPHB4, PHF6, OPHN1, TRPC4AP, PTCD3, PRRC2C, TES, UFL1, RPL7A, WFS1, LMBRD1, GLS, NMNAT2, NOL6, RAB3GAP1, SNAP29, TCAF1, RETREG3, ZSCAN2, CCDC9, RAD21, CETN3, POLR3D, TUT4, C10orf71, TARDBP, RACK1, FZD2, RAN, FGFR1, DST, TP53INP1, PLRG1, ARF3, NEK6, IL4R, PSD3, TRAPPC4, LHFPL2, ADISSP, POLR2B, CLIC6, TNIP1, MAD2L1, TASP1, DDIT4, KAT2A, ARHGAP5, CRELD2, PLS3, PYGB, PHF14, MED13L, GHDC, CLSTN3, WWC2, RAPGEF6, CAVIN2, GPR173, FLNA, PKP2, UBLCP1, ESF1, DTNBP1, PRSS23, HDLBP, RHBDF2, SF1, PHF20L1, WDR37, RIGI, ABCB9, CISD2, NPC2, ATP5F1B, ERGIC3, RUBCN, SAFB2, CSTF2, TUSC2, UTP25, MON2, KIF3C, PIK3CB, ABHD14B, PEA15, ZFC3H1, INF2, AP5Z1, CRNKL1, TSTD2, IFNGR1, ATP2B4, NAAA, BMPR2, C11orf91, RIOK3, RPS18, SOX21, TNFRSF21, PSMA6, RNMT, AHNAK, RAB12, MFN2, CCAR2, GATAD2A, COL7A1, RPN1, ZNF646, TMCC3, ATG2A, HUWE1, CNOT8, ERBB2, EEF2, MGAT2, ATP6V1B2, SMIM10L1, MYORG, EHD2, IFIT2, SLC35B4, SPTLC1, ZFHX3, RNH1, CYFIP1, MSL3, OLFML2B, NCDN, NUP107, MAP4K4, MFGE8, CDK4, CHPF2, VMA12, DEPDC5, IPO4, DYNC1LI1
